Source: Rummagene, which extracts columns of genes from supplementary tables. Genes are given as human symbols even where the study used another organism, and not in the table's order.

Genes (19): S100A6, S100A8, S100P, S100A3, S100A12, S100A1, S100G, S100B, S100A16, S100A13, S100A9, S100A11, S100A5, S100A7, S100A10, S100A14, S100A2, S100A4, S100Z
Column: 41598_2022_Article_9574.nxml--Unnamed_0
Caption: need to be validated by an orthogonal approach to eliminate experimental artifacts23. From the H**1**  The dissociation constants given as mean ± SEM of the selected foldamers and the S100ome measured by direct fluorescence polarizationfIFS100A1S100A2S100A3S100A4S100A5S100A6S100A7S100A8S100A9S100A10S100A11S100A12S100A13S100A14S100A15S100A16S100BS100GS100PS100Z

Paper: PMC8991199
